Paper: PMC12210384
Source: Rummagene, which extracts columns of genes from supplementary tables. Genes are given as human symbols even where the study used another organism, and not in the table's order.

Column: ijbsv21p3867s1.pdf-3-Symbol
Genes (12): MYC CEBPA CD36 PLIN2 IL6 CEBPB FABP1 MAP1LC3B HMOX1 CYP3A4 RPL13A PPARG
